Paper: PMC12414290
Source: Rummagene, which extracts columns of genes from supplementary tables. Genes are given as human symbols even where the study used another organism, and not in the table's order.

Column: main.nxml-Table_1-Receptors
Genes (5): ADGRG1, LAIR1, LAIR2, MPIG6B, OSCAR
